Paper: PMC11746940
Source: Rummagene, which extracts columns of genes from supplementary tables. Genes are given as human symbols even where the study used another organism, and not in the table's order.

Column: 41598_2025_Article_87124.nxml-Table_2-Gene_name
Genes (9): SP100 PPP1R15A TGFB2 BLM CAD ATR POLA1 SERPING1 SERPINA1

Column: 41598_2025_87124_MOESM1_ESM.docx-1-Gene_Names
Genes (34): APOA2 ERVFRD-1 OMP AHI1 CAD PTPRZ1 PCNT RNF17 RFLNA ARSA WFS1 HUWE1 DOC2A PRR36 LRRK1 CCDC70 SERPING1 FAM171A1 GOLGB1 POLR3GL FHIP2A C4orf54 DLX4 TUSC1 TGFB2 C2orf42 MOG COL4A1 PRR22 FOXB2 ZNF439 CDSN CTSV TPBGL
